Paper: PMC9697273
Gene lists read by software from the paper's tables and supplementary files (Rummagene). Names were converted to human gene symbols, whatever the organism studied; row order is not kept.

Column: ijms-23-14155.pdf-1-Name
Genes (5): ATRX TP53 IDH1 EGFR PTEN

Column: ijms-23-14155.pdf-1-Name_1
Genes (8): PIK3R1 FUBP1 CIC PIK3CA RB1 MUC16 NF1 NOTCH1

Column: ijms-23-14155.pdf-1-Name_2
Genes (7): PDGFRA SMARCA4 CSMD3 BCOR GRIN2A IDH2 FAT4
